Gene lists read by software from the paper's tables and supplementary files (Rummagene). Names were converted to human gene symbols, whatever the organism studied; row order is not kept.

Genes (21): CYP2C19, TREML4, MTHFR, CACNA1C, PRKCG, P2RY12, IL18, LIPC, CLOCK, PCSK9, CRY1, IL6, CR1, ATG16L1, UGT2A1, HNF1A, PEAR1, IL10, MTR, LPA, CUBN
Column: vhrm-19-289.nxml--Gene_Expression
Caption: Lipoprotein (LDL), and arterial lesions. The results of data extraction can be seen in **Table 1**  Data Extraction ResultsCountryIL-18IL-18IL-6IL-10MTHFRMTRCR1LPAOR (1.1); 95% CI (1.10–1.14); p<0.0001PCSK9β* (−0.085); SE (0.012); p** (4.40x10−12)β* (−0.052); SE (0.009); p** (7.41x10−09)OR (2.3); 95% CI (1.73–3.07); p < 0.0001ARG-1OR (2.3); 95% CI (1.71–3.16); p < 0.0001PEAR1P2Y12UGT2A1CYP2C19ATG16L1IL-6TREML4OR (7.3); 95% CI (1.90–27.50); p (0.03)CUBNHNF1ALIPCCLOCKPRKCGCRY1CACNA1C

Paper: PMC10167955
